Paper: PMC10720592
Source: Rummagene, which extracts columns of genes from supplementary tables. Genes are given as human symbols even where the study used another organism, and not in the table's order.

Column: fpsyg-14-1276237.nxml--Unnamed_1; fpsyg-14-1276237.nxml--Unnamed_0
Caption: tests for each acoustic attribute, exploring the effects of scene presentation and event type. **Table 6**  Statistics for feature change analysis with pair-wise comparisonsLDSERSEBRBWFLIRPHMSCSMRHRLRCRCAR
Genes (9): CS, FLT3LG, FUT1, HR, INSR, MTR, NR3C2, OCA2, TYRO3
